Paper: PMC10015726
Source: Rummagene, which extracts columns of genes from supplementary tables. Genes are given as human symbols even where the study used another organism, and not in the table's order.

Column: 12950_2023_Article_336.nxml--Unnamed_0
Caption: Cells were collected for the isolation of protein using RIPA lysis buffer (R 0**2**)  Primary antibodies used in this study. WB = western blotting, IF = ImmunofluorescenceDATTHVMAT1VMAT2MAOAMAOBGAPDH
Genes (7): GAPDH, MAOA, MAOB, SLC18A1, SLC18A2, SLC6A3, TH
